Source: Rummagene, which extracts columns of genes from supplementary tables. Genes are given as human symbols even where the study used another organism, and not in the table's order.

Genes (25): CCR7, CD1C, CD2, CD3E, CD68, CD79A, CD8B, CSF1R, HLA-DPA1, HLA-DRA, IL10, ITGAM, ITGAX, KIR2DL3, KIR2DL4, KIR2DS4, KIR3DL1, KIR3DL2, KIR3DL3, MS4A4A, NOS2, NRP1, PTGS2, STIM1, VSIG4
Column: curr-urol-19-403.nxml-Table_3-Unnamed_0

Genes (23): BHLHE40, CCR8, CD4, CXCL13, CXCR3, CXCR6, FCGR3A, FGFBP2, GZMA, GZMK, IFNG, IL2RA, IL7R, LAG3, LAYN, MYADM, SELL, STAT1, STAT4, STAT5A, TGFB1, TNF, TNFRSF9
Column: curr-urol-19-403.nxml-Table_4-Unnamed_0

Paper: PMC12499738
